Paper: PMC11816742
Gene lists read by software from the paper's tables and supplementary files (Rummagene). Names were converted to human gene symbols, whatever the organism studied; row order is not kept.

Column: NIHMS2050638-supplement-1.pdf-0-H_sapiens
Genes (7): CENPH, CENPI, CENPK, CENPM, CENPT, CENPW, CENPX
